Paper: PMC3036863
Source: Rummagene, which extracts columns of genes from supplementary tables. Genes are given as human symbols even where the study used another organism, and not in the table's order.

Column: gmb-33-2-232.nxml--Patient
Caption: (RefSeq NM_004387.2) genomic sequences. The patients' clinical findings and detected mutations are listed in **Table 1**  Clinical findings in patients with mutationsHH17HH20HH24HH25HH8HH2HH4CHD1CHD5
Genes (9): PROK2, CHD1, FGF17, KISS1R, FGFR1, SPRY4, CHD5, FSHB, NDNF
